Gene lists read by software from the paper's tables and supplementary files (Rummagene). Names were converted to human gene symbols, whatever the organism studied; row order is not kept.

Genes (8): ARHGAP8 CASP10 FOSB IL24 KRT2 LTF MMP3 TM7SF3
Column: v1.xml-Table_1-Unnamed_1

Paper: PMC3087601
